Gene lists read by software from the paper's tables and supplementary files (Rummagene). Names were converted to human gene symbols, whatever the organism studied; row order is not kept.

Genes (39): MRPL15, ABCC4, MRPL12, MRPL36, MRPS9, MRPL19, MRPS28, MRPL35, MRPL23, MRPL39, MRPL51, MRPS17, MRPL49, MRPL13, MRPS35, MRPL27, MRPL50, MRPL9, MRPL37, MRPL11, MRPL32, MRPL33, MRPL28, EFHD1, MRPL16, MRPL40, MRPL22, MRPL1, MRPS5, MRPL10, MRPL3, MRPL17, MRPL4, MRPL20, MRPL24, MRPL38, MRPS16, MRPL42, MRPL44
Column: pgen.1000467.s011.xls-T_S5B_rb_mt-Unnamed_4
Caption: cycle and oxidative phosphorylation, mitochondrial ribosomal proteins, as well as proteins targeted to mitochondria (**Table S5**)  Expression levels of genes involved in ribosomal structure (a and b), glycolysis-gluconeogenesis (c), glucose transport (d), TCA cycle (e), and oxidative phosphorylation (f) in long-lived mutants compared to wild type cells at day 2.5. Data were expressed in fold change, WT = 1. For illustration purpose, gene expression levels that are 20% higher or lower than wild type cells are marked in red or green, respectively.(0.12 MB XLS)  Click here for additional data file

Paper: PMC2669710
